Paper: PMC9960098
Gene lists read by software from the paper's tables and supplementary files (Rummagene). Names were converted to human gene symbols, whatever the organism studied; row order is not kept.

Column: viruses-15-00262.nxml--Target
Caption: Dreieich, Germany. Western blotting was performed as described previously [43] using the respective antibodies (**Table 3**)  AntibodiesIFITM1IFITM2IFITM3c-MycV5GAPDHGFP
Genes (5): GAPDH, IFITM1, IFITM2, IFITM3, MYC
